Paper: PMC11351511
Source: Rummagene, which extracts columns of genes from supplementary tables. Genes are given as human symbols even where the study used another organism, and not in the table's order.

Column: 12967_2024_Article_5598.nxml-Table_1-Gene
Genes (32): PPARD, SOX2, HACD2, APOBR, SLC27A4, HPRT1, PPARG, MGLL, CPT1A, SGPP2, PEX13, DEGS2, SPTLC1, ACTB, SCD, HADHA, SPTLC2, DGAT1, SLC27A1, LPCAT4, NANOG, PLA2G4A, KLF4, LPCAT2, LRP8, ALOX5, LDLR, PTGES3, BDH1, TBXAS1, ASAH1, PC
